Source: Rummagene, which extracts columns of genes from supplementary tables. Genes are given as human symbols even where the study used another organism, and not in the table's order.

Genes (18): NRAS HRAS HMCN1 OR2M3 CHEK2 TG ZFHX3 EIF1AX KIF4B CACNA1B GPRIN2 TTN CDH7 BRAF MUC16 EVPL KRAS DICER1
Column: 12935_2022_2680_MOESM5_ESM.xlsx-Stage1-Hugo_Symbol; 12935_2022_2680_MOESM5_ESM.xlsx-Stage1-Gene
Caption: the most common and well-described [18–21] with particularly high frequencies (Fig. 3A–D; Additional file **5**)  Additional file 5: Table S5. Top 20 mutated genes in each tumor stage of PTC with the corresponding annotation

Genes (17): VN1R1 LAMA4 EIF1AX TG FCGBP MUC16 MYLK MUC5B CASZ1 CPLANE1 LAMA5 NRAS SLITRK3 BRAF TTN PTEN DDIT4
Column: 12935_2022_2680_MOESM5_ESM.xlsx-Stage2-Hugo_Symbol; 12935_2022_2680_MOESM5_ESM.xlsx-Stage2-Gene

Genes (18): ITGA8 CAND1 NRAS ZFHX3 ARFGEF2 AKT2 NWD1 EIF1AX MPDZ TG HRAS USP9X MSI1 AGPAT2 TTN C2CD3 BRAF ACACB
Column: 12935_2022_2680_MOESM5_ESM.xlsx-Stage3-Hugo_Symbol; 12935_2022_2680_MOESM5_ESM.xlsx-Stage3-Gene

Genes (20): AOC1 CSMD2 USP9X MUC16 ATM EIF3F ITGAL ALKBH6 ECEL1 BRCA2 AKT1 TBC1D12 CTTNBP2 ADAM21 C11orf87 HRAS CCDC39 TTN BRAF NRAS
Column: 12935_2022_2680_MOESM5_ESM.xlsx-Stage4-Hugo_Symbol

Genes (19): ECEL1 HRAS TTN ATM USP9X BRCA2 EIF3F CTTNBP2 BRAF NRAS CSMD2 C11orf87 ITGAL TBC1D12 ADAM21 MUC16 AOC1 AKT1 ALKBH6
Column: 12935_2022_2680_MOESM5_ESM.xlsx-Stage4-Gene

Paper: PMC9394008
